Paper: PMC5460382
Source: Rummagene, which extracts columns of genes from supplementary tables. Genes are given as human symbols even where the study used another organism, and not in the table's order.

Column: ECAM2017-1930598.nxml--Gene
Caption: the TTD, CTD, PharmGKB, and KEGG. Finally, 66 targets associated with HMG were reserved (**Table 2**)  Information regarding HMG-related targets of DLCsNOS2PTGS1CHRM3ESR1ARSCN5APPARGBCL2PTGS2NOS3KDRODC1CHRM4ACHEHTR2APGRCHRM2MMP2PLA2G4AADRB2TNFAKR1B1EGFROPRM1ABCC1ESR2PLAUMETIL6MMP1CTSDIFNGFASNMAPK14TRPV1JUNCCL2IL1BSELEMPOGJA1MMP3Hsp90F3NQO1LTA4HXDHCDK4CHRNA7SOD1CYP3A4TP53CHEK1MAPK8CYP1A2GSTP1EGFVEGFAHMOX1RB1PIM1AHRNCOA2NCOA1PPP3CAIL2
Genes (66): ABCC1, ACHE, ADRB2, AHR, AKR1B1, AR, BCL2, CCL2, CDK4, CHEK1, CHRM2, CHRM3, CHRM4, CHRNA7, CTSD, CYP1A2, CYP3A4, EGF, EGFR, ESR1, ESR2, F3, FASN, GJA1, GSTP1, HMOX1, HSP90AA1, HTR2A, IFNG, IL1B, IL2, IL6, JUN, KDR, LTA4H, MAPK14, MAPK8, MET, MMP1, MMP2, MMP3, MPO, NCOA1, NCOA2, NOS2, NOS3, NQO1, ODC1, OPRM1, PGR, PIM1, PLA2G4A, PLAU, PPARG, PPP3CA, PTGS1, PTGS2, RB1, SCN5A, SELE, SOD1, TNF, TP53, TRPV1, VEGFA, XDH
